Paper: PMC5852086
Source: Rummagene, which extracts columns of genes from supplementary tables. Genes are given as human symbols even where the study used another organism, and not in the table's order.

Column: 41467_2018_3369_MOESM5_ESM.xlsx-Table_S3-2
Caption: More than 100,000 different eccDNAs (n = 138,0**2**)  Supplementary Data 2
Genes (1798): AAAS, AACS, AARS1, ABCA1, ABCA6, ABCG2, ABHD3, ABI3BP, ABL1, ABLIM3, ABR, ABRACL, ACACB, ACAD10, ACBD6, ACE, ACO1, ACOT11, ACOT7, ACOX2, ACOXL, ACR, ACTN2, ADA2, ADAM12, ADAM23, ADAM32, ADAMTS14, ADARB2, ADCK1, ADCK2, ADCY10, ADGRD1, ADGRE3, ADGRF1, ADGRL1, ADGRL3, ADH4, ADK, ADTRP, AFAP1L1, AFF3, AFG1L, AFG2A, AGAP1, AGBL1, AGBL4, AGBL5, AGPAT5, AGRN, AHDC1, AHNAK, AHNAK2, AHRR, AIG1, AJAP1, AK5, AK8, AKAP12, AKAP19, AKT3, ALDH16A1, ALDH1A1, ALDH1A2, ALG1, ALG12, ALG14, ALK, ANAPC10, ANGEL2, ANHX, ANK1, ANK2, ANKFY1, ANKLE2, ANKMY1, ANKRD11, ANKRD13B, ANKRD13D, ANKRD26, ANKRD27, ANKRD30A, ANKRD30B, ANKRD44, ANKRD55, ANKS1B, ANO1, ANO2, ANP32E, ANTXR1, AOAH, AOC1, AOPEP, AP1S1, AP3B1, AP3B2, APBA2, APBB1IP, APBB2, APH1B, APOO, APPL1, AQR, ARB2A, ARHGAP10, ARHGAP11A, ARHGAP12, ARHGAP15, ARHGAP22, ARHGAP23, ARHGAP24, ARHGAP26, ARHGAP36, ARHGEF10, ARHGEF11, ARHGEF12, ARHGEF2, ARHGEF28, ARHGEF7, ARIH2, ARMC2, ARMH1, ARMH3, ARNT2, ARPC2, ARPC3, ARRDC2, ARSB, ARSJ, ARVCF, ASAP1, ASB8, ASH1L, ASIC2, ASIP, ASPH, ASS1, ASTN2, ASXL3, ATAD3A, ATF7IP2, ATG4B, ATG7, ATL2, ATP11A, ATP13A1, ATP2B4, ATP6V1E1, ATP8B1, ATXN2, ATXN2L, AURKC, AUTS2, AVL9, B4GALT6, BABAM2, BACH2, BAG4, BAIAP2L1, BANK1, BAZ2B, BCL2L14, BCL7C, BCL9, BCO1, BCOR, BCR, BDP1, BEST2, BICDL1, BICRAL, BIK, BIRC6, BMS1, BPIFB4, BRCA1, BRD1, BRDT, BRWD1, BSPH1, BTBD2, C10orf90, C11orf65, C12orf75, C16orf95, C19orf47, C1GALT1, C1QTNF7, C1QTNF9B, C1S, C1orf141, C1orf167, C1orf198, C1orf54, C1orf87, C2CD2, C2CD5, C2orf42, C3, C4orf51, CABLES1, CACNA1B, CACNA1C, CACNA1S, CACNA2D1, CACNA2D3, CADM2, CALN1, CAMK1D, CAMK2B, CAMK2D, CAMKK1, CAMKK2, CAMKMT, CAMSAP1, CAMTA1, CAND2, CAPN12, CAPRIN1, CARS1, CASQ1, CAST, CASTOR2, CATSPERD, CATSPERG, CBFA2T3, CBFB, CBX7, CCDC117, CCDC12, CCDC126, CCDC167, CCDC171, CCDC183, CCDC33, CCDC40, CCDC59, CCDC62, CCDC63, CCDC69, CCDC91, CCDC93, CCND3, CCNY, CCR3, CD27, CD300LB, CD4, CD63, CD99L2, CDC25A, CDC42, CDC42BPA, CDC42BPB, CDCA2, CDH13, CDH22, CDK14, CDKAL1, CEACAM19, CECR2, CELSR1, CEMIP, CENPK, CEP112, CEP250, CEP350, CEP41, CEP70, CEP89, CERK, CFAP299, CFAP45, CFAP54, CFAP61, CFAP70, CFAP97D1, CGB1, CHAF1A, CHD5, CHI3L2, CHKA, CHMP6, CHN2, CHODL, CHRDL2, CHRFAM7A, CHRNA5, CHRNA7, CHST15, CHST9, CHSY3, CIAO3, CIAPIN1, CIDEC, CIMAP1D, CIT, CLASP2, CLCN1, CLCN3, CLCN7, CLIP3, CLMB, CLN6, CLSTN2, CLVS1, CMC1, CMIP, CMPK1, CMPK2, CMTM8, CNBD1, CNKSR3, CNN1, CNOT1, CNOT10, CNOT4, CNOT6, CNTN4, CNTNAP2, CNTNAP4, CNTNAP5, COBLL1, COL13A1, COL23A1, COL24A1, COL6A3, COL6A5, COLGALT1, COMMD1, COMP, COPG2, COQ9, CORO2B, COX6B1, COX7A2L, CPA4, CPA6, CPAMD8, CPNE4, CPOX, CPQ, CPXM2, CR1L, CREBBP, CREBRF, CREG2, CRISPLD2, CRYL1, CSF1R, CSMD1, CSMD2, CSNK1A1, CSNK1E, CSNK1G2, CSRNP3, CTBP2, CTDP1, CTDSP2, CTDSPL2, CTNNA1, CTNNA3, CTNNBIP1, CTNNBL1, CTNND2, CTPS1, CTPS2, CUL5, CUX1, CUX2, CXADR, CYP7B1, CYRIB, DAPK2, DBF4, DBF4B, DCAKD, DCC, DCDC1, DCDC2, DCLK1, DCP1B, DCST1, DCT, DDC, DENND10, DENND1A, DENND2A, DENND2B, DENND5A, DEPDC5, DEPTOR, DGKG, DGKI, DGKZ, DGLUCY, DHX57, DHX58, DIAPH2, DIP2C, DIS3L2, DISC1, DISP3, DIXDC1, DLG2, DLGAP1, DLGAP2, DLGAP4, DMAC2, DMBX1, DMD, DMGDH, DNAAF1, DNAAF4, DNAAF9, DNAH1, DNAH14, DNAH17, DNAH2, DNAI7, DNAJC27, DNAJC8, DNASE1, DNHD1, DNMBP, DNMT3A, DNMT3L, DNTTIP1, DOCK1, DOCK2, DOCK4, DOCK5, DOCK6, DOCK7, DOCK8, DOP1B, DPP6, DPYSL5, DRAM1, DRC11, DRC12, DRG2, DSC2, DSCAM, DST, DSTN, DTNB, DUSP22, DUSP26, DYNC1LI1, DYNC2H1, DYNC2I1, DYSF, EBF1, ECI1, EDEM2, EFCAB6, EFCAB8, EFHD1, EFHD2, EFR3B, EGFR, EGLN3, EHBP1, EHMT1, EIF2AK1, EIF2B1, EIF2S1, EIF4H, EIPR1, ELAPOR2, ELAVL2, ELF2, ELL, ELN, ELP3, EMC3, EML2, ENAH, ENOPH1, ENOX1, ENSA, ENTHD1, ENTREP2, EPB41, EPB41L1, EPB41L2, EPB41L5, EPC1, EPHA7, EPHX1, EPRS1, ERAP1, ERBB4, ERC1, ERC2, ERCC2, ERG, ERI1, ERICH1, ESR1, ESRRG, ETFB, ETV6, EXD1, EXOC4, EXOC6B, EXOC8, EXTL3, EYA1, EYS, F2R, FAM107B, FAM110A, FAM120C, FAM135B, FAM174B, FAM178B, FAM194C, FAM222B, FAM227A, FAM78B, FANCD2, FANK1, FARP1, FAT3, FBP2, FBXO42, FBXW11, FCER2, FCGR3A, FCHSD2, FER1L6, FGD4, FGF12, FGF14, FGGY, FHIT, FIZ1, FKBP14, FKBP5, FMR1NB, FNDC1, FNDC3B, FNIP2, FOXJ3, FOXK2, FOXN3, FOXP2, FPR3, FRAS1, FRK, FRMD4A, FRMD4B, FRMPD4, FRY, FSCN2, FSCN3, FSD1L, FSIP1, FSIP2, FSTL5, FUT8, G3BP2, GAB2, GABBR1, GABRA6, GABRG2, GAL3ST4, GALK2, GALNT1, GALNT13, GALNT16, GALNT17, GALNT18, GALNT2, GALNTL6, GARRE1, GBF1, GCNT1, GCSH, GFI1B, GGA1, GGA2, GGN, GHR, GIGYF2, GINS3, GIPR, GLOD4, GLYR1, GMDS, GMEB1, GMPS, GNA14, GNAQ, GNB1, GNG7, GNPAT, GOLGB1, GOLIM4, GOLM2, GON4L, GORASP2, GPATCH2L, GPBAR1, GPC4, GPC5, GPD2, GPR137B, GPR155, GPR156, GPX5, GRAMD2B, GRB2, GREB1, GRIK5, GRIN2A, GRIP1, GRIPAP1, GRK5, GRM7, GRN, GRXCR1, GRXCR2, GSAP, GSN, GTF3C4, GTPBP4, GULP1, GXYLT1, HAUS2, HCAR1, HDAC4, HEATR5B, HECW1, HECW2, HEG1, HENMT1, HERC3, HHAT, HIGD1A, HK1, HMCN1, HMG20A, HMGCR, HNF4G, HNMT, HNRNPC, HNRNPL, HNRNPR, HOMER2, HORMAD1, HORMAD2, HPCAL1, HPSE2, HS1BP3, HS3ST3B1, HS6ST2, HSD17B11, HSFY2, HSPB8, HTR2C, HUWE1, HVCN1, HYDIN, ICA1, IDI2, IDO1, IDO2, IFI35, IFITM10, IFNAR1, IFT52, IGF2R, IGSF21, IGSF9B, IL16, ILDR2, IMMP2L, IMPG1, INO80D, INPP4B, INPP5A, INPP5D, INPPL1, INSC, INSYN1, INVS, IP6K1, IPCEF1, IPO5, IQCJ-SCHIP1, IQGAP1, IQGAP2, IRAK2, IRAK3, ISCU, ISM2, ITCH, ITFG1, ITGA9, ITGAL, ITGAM, ITIH3, ITM2B, ITPKB, ITPKC, ITPR2, ITPR3, JAK1, JARID2, JAZF1, JCAD, JUP, KANK1, KANSL1L, KANSL3, KATNA1, KATNIP, KAZN, KCNAB1, KCND3, KCNG1, KCNH1, KCNIP3, KCNJ15, KCNMA1, KCNN1, KCNN3, KCNQ1, KCNT1, KCTD1, KDM1A, KDM3B, KDM5D, KHDC4, KHDRBS3, KIAA0825, KIAA1549, KIAA1755, KIAA1958, KIF13B, KIF14, KIF17, KIF1B, KIF26B, KISS1, KLF12, KLHDC4, KLHL10, KLHL11, KLHL26, KLHL29, KLHL6, KMT2C, KNTC1, KRTAP3-3, L3MBTL4, LAG3, LAMA1, LAMA2, LAMA3, LAMB2, LAMB4, LAMC3, LANCL2, LARGE1, LARS2, LAT, LBH, LDLRAP1, LGR6, LHFPL2, LHFPL3, LHFPL6, LILRB1, LIMA1, LINGO1, LINGO2, LMF1, LMO7, LMTK3, LNPK, LNX2, LONP2, LPA, LPGAT1, LPIN1, LPIN2, LPO, LPP, LRBA, LRGUK, LRIG2, LRMDA, LRP1B, LRP2, LRP5, LRRC2, LRRC3B, LRRC4C, LRRC7, LRRTM4, LSAMP, LSM2, LSM3, LST1, LTF, LUZP2, LYZL1, LZTR1, LZTS3, MACF1, MACROD2, MAD1L1, MAGI1, MAGI2, MAML2, MAN1C1, MAN2A1, MAP2K5, MAP3K13, MAP3K19, MAP3K5, MAP3K7CL, MAP4K1, MAP4K4, MAP7, MAPDA, MAPK10, MARCHF6, MARK2, MAST3, MAST4, MAT2B, MATCAP1, MBD2, MBD5, MBNL3, MCC, MCCC1, MCF2L, MCTP1, ME1, MED13, MED15, MED21, MED24, MED29, MED4, MEF2C, MEI1, MEIG1, MEIS2, MEMO1, MERTK, METTL2B, METTL6, MEX3D, MFAP5, MFN2, MFSD12, MGAM, MGAT3, MGAT4C, MGAT5, MIB1, MICAL3, MIER1, MIXL1, MKNK1, MLF2, MLLT10, MMP11, MMP14, MMP26, MMS22L, MNT, MOB1A, MOK, MON2, MORN1, MOV10L1, MPP7, MPZL2, MR1, MRC1, MRC2, MRPL1, MRPL14, MRPL15, MRPL37, MRPL52, MRPS5, MRTO4, MSANTD3, MSANTD4, MSH6, MSL3, MSRA, MST1R, MSTO1, MT-ND4, MT3, MTCL3, MTHFD2L, MTHFR, MTMR12, MTOR, MTTP, MTUS1, MUTYH, MYBPC1, MYG1, MYH10, MYH13, MYH14, MYLK3, MYO18B, MYO1D, MYO1F, MYO3B, MYO5B, MYO6, MYO9B, MYOCD, MYOF, MYRFL, MYRIP, MZF1, N4BP2L2, NAA15, NAA35, NAALADL2, NAB1, NABP1, NADSYN1, NAIP, NALCN, NALF1, NAT10, NAV2, NAV3, NBPF3, NCKAP1, NCKAP5, NCLN, NCOA2, NCOA3, NCOR2, NCR2, NCR3, NDE1, NDEL1, NDRG4, NDUFB2, NDUFS5, NECAB1, NECTIN1, NECTIN2, NECTIN3, NEGR1, NEK4, NEK7, NEK8, NELFB, NELL2, NETO2, NFASC, NFATC2, NFATC2IP, NFATC3, NFIA, NFIX, NGLY1, NHERF1, NHSL1, NIBAN1, NIM1K, NINJ2, NINL, NKAIN1, NKAIN2, NKAIN3, NLGN1, NLGN4Y, NLRP11, NMNAT2, NNT, NOL11, NOL4L, NOL9, NOS1AP, NOSTRIN, NOTCH1, NOTCH2, NOX5, NPAS1, NPFFR1, NPIPA2, NPIPA8, NPIPB3, NPIPB4, NPIPB5, NPLOC4, NPR2, NPRL3, NPSR1, NPTXR, NR2C1, NR4A1, NRCAM, NRG1, NRG2, NRG3, NRK, NRXN1, NRXN3, NSD2, NTAQ1, NTN1, NTNG2, NUCB1, NUCB2, NUDCD3, NUDT15, NUFIP2, NUGGC, NUMB, NUP210L, NUTM2F, NVL, NXF1, NXN, NXPH2, NYX, OLAH, OLFM2, OPCML, OSBP2, OSBPL1A, OSBPL9, OSCAR, OSMR, OTUD7A, P2RY8, PAAF1, PACS1, PAK2, PALD1, PAPPA2, PARD3, PARD3B, PARP1, PARVB, PATJ, PAWR, PAX7, PCCA, PCDH11Y, PCDH15, PCDH7, PCLO, PCNT, PCNX2, PCSK5, PCSK6, PDE10A, PDE11A, PDE4A, PDE4B, PDGFRB, PDP2, PDPK1, PDSS2, PDXDC1, PDXK, PDZD2, PDZD8, PDZRN4, PEA15, PEBP4, PEMT, PEPD, PEX14, PFKFB3, PGLYRP2, PGLYRP4, PGS1, PHACTR2, PHACTR3, PHF2, PHF21A, PHF21B, PHLDB1, PHTF2, PHYH, PI4KB, PICK1, PID1, PIEZO2, PIGK, PIGU, PIK3R4, PIK3R5, PILRB, PITPNC1, PIWIL2, PKN2, PKNOX1, PKNOX2, PKP2, PLA2G4C, PLAC8, PLBD1, PLCE1, PLCG2, PLCH2, PLCL1, PLCZ1, PLEKHA4, PLEKHG3, PLEKHG4B, PLEKHH1, PLK5, PLS3, PLXNA2, PLXNA4, PLXNB1, PNPLA1, PNPLA7, POC1B, PODNL1, POLA1, POLD3, POLM, POLN, POLQ, POLR3F, POM121, POR, POSTN, POU2F1, POU2F2, PPARG, PPFIA2, PPFIBP2, PPIL1, PPIL2, PPIL3, PPIL6, PPM1A, PPME1, PPP1R21, PPP1R3B, PPP1R9B, PPP2R2B, PPP2R3B, PPP4R3B, PPP6R2, PRADC1, PRAMEF6, PRB2, PRCC, PRDM16, PRELID2, PRIM2, PRKAG2, PRKAR1B, PRKAR2A, PRKCE, PRKCH, PRKCI, PRKD1, PRKDC, PRKG1, PRKG2, PRKN, PRKRA, PRPF31, PRPF4, PRPF8, PRPSAP2, PRR12, PRR14L, PRRG3, PRSS3, PRSS38, PSD2, PSEN1, PSMD1, PSMD4, PTGIR, PTK2, PTK7, PTPN21, PTPN22, PTPN23, PTPRD, PTPRH, PTPRN2, PTPRS, PTPRT, PTPRU, PTPRZ1, PUS7, PUSL1, PXDNL, PXMP4, PYGO1, QRFPR, RAB11B, RAB27A, RAB2A, RAB30, RAD51B, RAF1, RALGAPA1, RALGAPB, RALYL, RANBP17, RANGAP1, RAP1GAP, RAP1GAP2, RAPGEF1, RAPGEF3, RAPGEF4, RARA, RARG, RASA4B, RASGEF1B, RASGRF1, RASGRF2, RASGRP2, RASGRP3, RB1CC1, RBFOX1, RBFOX3, RBM22, RBM47, RBM6, RBMS1, RBMS3, RBPMS2, RC3H2, RCC1, RCC1L, RCN1, RELCH, RERE, RERG, RESF1, RFC5, RFLNA, RFTN1, RFX2, RFX7, RGPD1, RGPD2, RGS6, RGS7, RGS9, RHBDL2, RHOD, RIF1, RIMBP2, RIN3, RMI2, RNF10, RNF130, RNF145, RNF149, RNF17, RNF212, RNF24, RNF38, RNF5, RNF8, RNFT2, RNGTT, RNH1, RNPEP, ROBO2, ROBO4, ROR2, RORA, RPIA, RPL23, RPN2, RPS3, RPS6KB1, RRAGB, RSBN1, RSRC1, RTCB, RTN1, RTN4RL2, RUNX1, RUVBL1, RXFP1, RYR2, S100PBP, SACS, SAE1, SAFB, SAMD4A, SASH1, SASS6, SATB2, SATL1, SAXO2, SBSPON, SCAMP2, SCAP, SCCPDH, SCGB1A1, SCGN, SCNN1A, SCNN1B, SCUBE1, SCUBE2, SCYL2, SDE2, SDK1, SEC14L1, SEC22C, SEC24D, SECTM1, SEH1L, SEMA3A, SEMA3E, SEMA5A, SEPTIN9, SERINC3, SERINC5, SERP1, SERPINB2, SERTAD2, SESN1, SETBP1, SETD1A, SEZ6L, SF3A3, SFXN5, SGCD, SGK1, SH2D2A, SH3BP4, SH3D19, SH3KBP1, SH3PXD2B, SH3YL1, SHISA5, SHLD1, SHLD2, SHMT2, SHPK, SHTN1, SIGMAR1, SIK3, SIRT5, SKA2, SKAP1, SKAP2, SKIL, SLBP, SLC12A8, SLC13A5, SLC16A2, SLC17A3, SLC20A2, SLC22A10, SLC22A13, SLC22A16, SLC22A3, SLC24A3, SLC24A4, SLC25A12, SLC25A13, SLC25A16, SLC25A33, SLC25A42, SLC25A44, SLC25A48, SLC26A3, SLC27A1, SLC27A6, SLC2A5, SLC30A10, SLC30A3, SLC30A5, SLC35E2B, SLC35F3, SLC38A1, SLC38A10, SLC39A11, SLC39A14, SLC44A1, SLC47A1, SLC48A1, SLC52A1, SLC5A1, SLC5A7, SLC6A13, SLC6A18, SLC6A6, SLC6A7, SLC7A5, SLC7A7, SLC8A1, SLC9A9, SLCO3A1, SLCO4A1, SLIRP, SLIT3, SMAD3, SMAD6, SMAD7, SMARCA4, SMARCAD1, SMARCB1, SMARCC1, SMG1, SMG6, SMIM13, SMIM22, SMIM23, SMS, SNAP29, SND1, SNF8, SNRPD1, SNRPD2, SNTB2, SNX16, SNX27, SNX29, SNX31, SNX7, SOBP, SORBS2, SORCS2, SORCS3, SORT1, SOS1, SOX6, SP100, SPACA3, SPAG16, SPAG17, SPAST, SPATA16, SPATA2, SPATA6, SPATS2, SPECC1, SPEF2, SPG7, SPIRE1, SPON2, SPPL3, SPSB4, SPTAN1, SPTBN1, SPTBN4, SPTSSB, SRC, SREBF2, SRGAP1, SRGAP2, SRRM3, SRSF5, SSBP1, SSBP3, SSH2, SSPN, SSX2, ST13, ST3GAL3, ST3GAL6, ST6GALNAC3, STAB1, STAC, STARD9, STAT3, STAT6, STIM2, STK10, STK32B, STK33, STK38, STK40, STOX1, STOX2, STPG2, STX18, STXBP5, STXBP5L, STXBP6, STYK1, STYXL1, SUFU, SUGP1, SULT4A1, SULT6B1, SUN3, SUPT6H, SVOPL, SYCP2, SYNDIG1L, SYNPO2, SYT1, SYT14, SYT17, SYT7, SYTL2, SYTL3, TAC3, TAF1, TAF1B, TAF1C, TAF2, TAF3, TAF4B, TAF7L, TAFA5, TAGLN3, TANC1, TANC2, TANGO6, TAOK1, TARBP1, TARS3, TAX1BP1, TBC1D15, TBC1D16, TBC1D19, TBC1D5, TBC1D8, TBCB, TBKBP1, TBX18, TBX5, TCF4, TCF7L1, TCF7L2, TDP1, TDRD5, TEC, TECPR2, TEK, TENT2, TENT4B, TERB2, TERF2, TERF2IP, TEX11, TEX2, TEX9, TFAP4, TFCP2, TFRC, THAP4, THOC7, THSD4, THSD7A, THSD7B, THUMPD2, TIAM1, TIAM2, TIMP2, TJP1, TJP2, TJP3, TLE4, TLK1, TLL1, TLL2, TLN2, TM4SF1, TM9SF1, TM9SF2, TM9SF4, TMC1, TMC5, TMCO1, TMEM132B, TMEM132C, TMEM132D, TMEM163, TMEM178B, TMEM184B, TMEM233, TMEM248, TMEM51, TMPRSS12, TMTC1, TMTC2, TNF, TNFAIP6, TNFRSF1A, TNIK, TNN, TNS1, TOM1L2, TOMM34, TOP2B, TOX, TP63, TPD52, TPD52L2, TPGS2, TPK1, TPM1, TPO, TPTE2, TPX2, TRABD2B, TRAF5, TRAK1, TRANK1, TRAPPC10, TRAPPC8, TRHDE, TRIM67, TRIO, TRIP11, TRPM3, TRPV5, TSBP1, TSC22D4, TSGA10, TSHZ3, TSNARE1, TSPAN3, TTC28, TTC5, TTC6, TTLL10, TTLL12, TTLL5, TTPAL, TTYH1, TUBB3, TUBGCP3, TUFT1, TULP2, TULP3, TULP4, TUSC3, TYW1, UBAC2, UBASH3B, UBE2QL1, UBE2T, UBE4B, UBFD1, UBIAD1, UBOX5, UBXN2A, UBXN7, UCK2, UGT2B7, UHRF2, ULK4, UNC5A, UNC5B, UNC5D, UPK1A, UPP2, URI1, USH2A, USP22, USP24, USP34, USP39, USP4, USP42, USP46, USP47, UTP20, UTP23, UTRN, UTY, VAT1L, VAV1, VAV3, VCL, VEPH1, VHL, VIPR1, VIT, VMP1, VOPP1, VPS13D, VPS26C, VPS29, VPS37B, VPS51, VSTM4, VWA2, WAPL, WASF2, WDFY1, WDFY4, WDR11, WDR88, WDSUB1, WHRN, WIPF2, WNK2, WNT2, WNT5B, WNT7B, WSB1, WSCD1, WWOX, WWP2, XAB2, XIAP, XKR6, XKR8, XPO6, XYLT1, YAP1, YARS1, YBEY, ZBBX, ZBTB10, ZBTB16, ZBTB38, ZBTB45, ZBTB46, ZBTB7C, ZC3H18, ZCCHC17, ZCCHC7, ZCWPW2, ZDBF2, ZDHHC11, ZER1, ZFP14, ZFYVE9, ZHX2, ZKSCAN5, ZMAT4, ZMAT5, ZMPSTE24, ZMYND11, ZMYND8, ZNF141, ZNF148, ZNF195, ZNF207, ZNF208, ZNF223, ZNF248, ZNF257, ZNF30, ZNF333, ZNF34, ZNF362, ZNF385D, ZNF396, ZNF454, ZNF487, ZNF526, ZNF555, ZNF565, ZNF568, ZNF585B, ZNF610, ZNF618, ZNF627, ZNF638, ZNF670, ZNF675, ZNF681, ZNF692, ZNF71, ZNF77, ZNF787, ZNF792, ZNF804A, ZNF804B, ZNF805, ZNF81, ZNF93, ZNF99, ZNG1B, ZPBP, ZSCAN18, ZSCAN21, ZSWIM3, ZSWIM4, ZSWIM5, ZW10
